Paper: PMC7057781
Gene lists read by software from the paper's tables and supplementary files (Rummagene). Names were converted to human gene symbols, whatever the organism studied; row order is not kept.

Column: mmr-21-04-1749.nxml--Gene
Caption: Diagnostics GmbH, RT2 SYBR Green ROX qPCR Master Mix (Qiagen, Inc.) and sequence-specific primers (**Table I**)  Oligonucleotide sequences of primers used for reverse transcription-quantitative polymerase chain reaction analysisNTN4CRIM1NANOS1FRYCD9ITGA3ATP8B1DFNA5OXTRCLDN11RPM1SRGAP2LRFN4INPP5JRITA1PPP3CACTNND1CASP2VIMKIDINS220RRM1GAPDHβ-actinHPRT1
Genes (22): CD9, ITGA3, CASP2, VIM, KIDINS220, INPP5J, GSDME, CRIM1, ATP8B1, GAPDH, PPP3CA, RITA1, NTN4, NANOS1, HPRT1, CTNND1, CLDN11, OXTR, RRM1, LRFN4, FRY, SRGAP2
